Paper: PMC3654875
Source: Rummagene, which extracts columns of genes from supplementary tables. Genes are given as human symbols even where the study used another organism, and not in the table's order.

Column: 1755-8794-6-S2-S2-S1.pdf-0-Unnamed_1
Caption: three time points. A few of these are known estrogen responsive genes, for example, FOXO**1**  Additional file 1Differentially expressed genes and centrality status. This file contains a table listing all of the 1044 differentially expressed genes. Cells containing a one indicate the gene has hub or bottleneck status at the indicated time point, otherwise the cell contains a zero  Click here for file
Genes (48): A2M, AAGAB, ABAT, ABCA3, ABCA6, ABCA8, ABCB1, ABCC4, ABCD3, ABL1, ACAT2, ACOX2, ACP1, ACTA2, ACTG2, ACTL6A, ADAM12, ADAMTS1, ADAMTS5, ADARB1, ADCY1, ADD3, ADRA2A, ADRB2, AEBP1, AGPS, AGR2, AHNAK2, AIMP2, AKAP12, AKR1B1, AKT3, ALDH1A1, AMOTL2, ANGPTL2, ANK2, ANKRD6, ANXA1, ANXA11, ANXA5, ANXA9, AOC3, AP1S1, APLNR, APOBEC3B, APTX, AQP1, ARHGAP1

Column: 1755-8794-6-S2-S2-S1.pdf-1-ARHGAP17
Genes (51): ARHGEF10, ARHGEF40, ARID5B, ARL3, ARL4C, ARL6IP1, ARPC5L, ASAP3, ASB13, ASCL1, ASPM, ATAD2, ATF3, ATIC, ATP1B2, ATP5F1C, ATP5MJ, ATP6V0B, ATP6V1D, ATXN1, ATXN3, AURKA, AURKB, AXL, BACH2, BCCIP, BGN, BHLHE41, BIN1, BIRC5, BLVRA, BMP2, BMP4, BNC2, BRIX1, BTG2, BTN2A1, BTN3A3, BUB1B, BUB3, BZW2, C11orf68, C1QTNF1, C1R, C1S, C2CD2, DEPP1, DMAC2L, GID8, RIOX1, SMCO4

Column: 1755-8794-6-S2-S2-S1.pdf-2-C2orf68
Genes (51): ADA2, C3, C7, CA12, CACYBP, CALD1, CALHM2, CAMTA2, CAP2, CAPRIN2, CAV1, CBLB, CBLC, CBX3, CCDC92, CCL4, CCNA2, CCNB1, CCNB2, CCND1, CCND2, CCT2, CCT3, CCT5, CCT6A, CD200, CD248, CD34, CD74, CD83, CD93, CD99, CDC14B, CDC20, CDC25A, CDC6, CDCA4, CDCA8, CDH11, CDH5, CDK1, CDKN1C, CDKN3, CELF2, CELSR1, CELSR2, CENPA, COA1, DCPH1, HDHD5, MCUR1

Column: 1755-8794-6-S2-S2-S1.pdf-3-CENPF
Genes (49): CENPM, CENPN, CEP55, CEP68, CETN2, CFH, CFHR2, CFI, CH25H, CHEK1, CHIT1, CHORDC1, CHRDL1, CHST8, CILP, CINP, CKAP2, CKS2, CLDN5, CLDN7, CLEC11A, CLEC3B, CLIP3, CLU, COL14A1, COL15A1, COL16A1, COL18A1, COL1A1, COL1A2, COL21A1, COL3A1, COL5A1, COL5A3, COL6A1, COL6A2, COL6A3, COL8A2, COLEC12, COPZ2, COQ2, COX6C, COX7A2, CPM, CPT2, CPVL, CPZ, CRISPLD2, CRTC3

Column: 1755-8794-6-S2-S2-S1.pdf-4-CRY2
Genes (50): ACKR1, CCN1, CCN2, CRYAB, CSE1L, CSF1R, CSRP2, CST6, CST7, CTDSP1, CTPS1, CTSK, CTSO, CX3CL1, CXCL12, CYB5R3, DAAM2, DAB2, DCHS1, DCN, DCP1A, DCTPP1, DDX21, DDX3X, DENR, DESI1, DHCR7, DHPS, DHRS3, DHRS9, DIABLO, DIP2C, DKC1, DKK2, DKK3, DLC1, DLGAP5, DNAJC12, DNASE1L3, DNM1, DNM1L, DPT, DPYSL2, DPYSL3, DRG1, DSCC1, DSN1, GSDME, RIGI, STEEP1

Column: 1755-8794-6-S2-S2-S1.pdf-5-DST
Genes (51): ADGRL4, DTL, DTYMK, DUSP1, DUSP14, DYNLT1, DYNLT3, DZIP1, EBNA1BP2, ECI1, ECM2, ECT2, EEF1E1, EFCAB11, EFEMP2, EGFL6, EGR1, EGR2, EHD2, EIF2S2, ELF4, ELL3, ELN, ELOVL2, ELOVL5, EMILIN1, EML1, EMP1, EMX2, ENOPH1, ENPP2, EPAS1, EPB41L2, EPCAM, EPHA2, EPS8, ERG, ERH, ESPL1, ESR1, ETNK2, ETS2, EXOSC5, EZH2, F12, FAM107A, FAM114A1, FAM117A, FAM13A, FAM149A, RTL8C

Column: 1755-8794-6-S2-S2-S1.pdf-6-FAM158A
Genes (51): CEP43, FAM171A1, FANCG, FANCI, FAP, FAT1, FAT4, FBLN1, FBLN2, FBLN5, FBXO17, FCER1A, FEN1, FERMT2, FEZ1, FGF9, FGFR3, FHL1, FHOD3, FKBP14, FKBP3, FKBP4, FLNC, FLRT2, FMOD, FNBP1, FOLR2, FOS, FOSB, FOXC1, FOXM1, FOXN3, FOXO1, FRZB, FSTL1, FUCA1, FXYD1, FXYD5, FXYD6, FYN, FZD4, GALNT12, GAS1, MINDY1, PIMREG, RIPOR1, RMDN1, TASOR, TASOR2, TENT5A, TIMM10B

Column: 1755-8794-6-S2-S2-S1.pdf-7-GAS6
Genes (51): ADGRA2, ADGRF5, C5AR2, GAS7, GDPD5, GEM, GEMIN6, GFPT2, GFRA1, GGH, GINS1, GINS2, GINS3, GIPC2, GJA4, GLA, GLG1, GLRX2, GLRX3, GLT8D2, GLUL, GMFB, GMNN, GNG11, GOLIM4, GORASP1, GOT2, GPNMB, GPRASP1, GREB1, GRK5, GRPEL1, GSPT1, GSTM5, GTF2H5, GTPBP4, GUCY1A1, GUF1, GULP1, H2AC4, H2AX, H2AZ1, H2BC12, H3C4, H4C2, HAX1, HBB, HECA, HEG1, HIVEP2, HJURP

Column: 1755-8794-6-S2-S2-S1.pdf-8-HLA-DMA
Genes (50): HLF, HLTF, HMBS, HMGB2, HMGB3, HMMR, HNRNPAB, HOOK1, HOXA10, HOXA5, HOXC6, HPRT1, HS3ST2, HSD17B11, HSPA13, HSPB2, HSPB8, HTR2B, HTRA1, IARS1, ICAM2, ID1, ID3, ID4, IER2, IFFO1, IFI6, IFIT1, IFT25, IGF1, IGF1R, IGFBP6, IL11RA, IL17RB, IL1R1, IL33, IL6ST, INHBB, INPP4B, IQSEC1, IRS1, ISG15, ISLR, ITGA7, ITGAE, ITGB3BP, ITIH5, ITM2A, ITPA, JPT1

Column: 1755-8794-6-S2-S2-S1.pdf-9-ITPKB
Genes (49): GARRE1, GSE1, ITSN1, JAM2, JAM3, JCAD, JUN, JUNB, KANK2, KAT2B, KCNK15, KCNMA1, KCNMB4, KCTD12, KDM4B, KERA, KHDRBS3, KIF11, KIF14, KIF15, KIF20A, KIF23, KIF2C, KIF4A, KIFC1, KIT, KLF2, KLF6, KLF9, KLHL3, KPNA2, LAGE3, LAMA2, LAMB1, LAPTM4B, LARP6, LDB2, LGMN, LHFPL6, LHX6, LIMA1, LIMCH1, LIMS2, LMNB1, LMO2, LMOD1, PCLAF, PRORP, SYNE3

Column: 1755-8794-6-S2-S2-S1.pdf-10-LOC100507314
Genes (50): ADGRL2, CENPU, LOC728392, LOX, LPAR1, LPIN1, LRP1, LRRC17, LRRC32, LSM3, LSM4, LSP1, LUZP1, MAD2L1, MAD2L1BP, MAF, MAFB, MAGED2, MAGEL2, MAGOHB, MANF, MAP1B, MAP3K3, MAP4K4, MAP7, MAPKAPK2, MAPRE2, MAPT, MARCHF5, MCAM, MCM2, MCM3, MCM4, MCM6, MECOM, MED13L, MEF2A, MEF2C, MEIS1, MEIS2, MELK, MEOX1, MEOX2, MFAP4, MFNG, MID1, MITF, MLXIP, MME, TMT1A

Column: 1755-8794-6-S2-S2-S1.pdf-11-MMP2
Genes (51): HEMK2, MMRN1, MMRN2, MN1, MOB1A, MOCOS, MOCS1, MOXD1, MPP1, MRC2, MREG, MRPL11, MRPL12, MRPL13, MRPL17, MRPL3, MRPL42, MRPL57, MRPS12, MRPS17, MRPS30, MRPS35, MRPS7, MS4A2, MSH6, MSMO1, MSN, MSX1, MTCH2, MTHFD2, MTIF2, MTX2, MXRA5, MXRA8, MYB, MYBL1, MYH10, MYH11, MYL9, MYLK, MYO1D, MYOM1, MYRIP, MZT2A, MZT2B, NAP1L3, NAT1, NCAPG, NCAPG2, NCAPH, TESMIN

Column: 1755-8794-6-S2-S2-S1.pdf-12-NCOA1
Genes (50): NDC80, NDN, NDUFA7, NDUFAB1, NDUFAF4, NDUFB11, NDUFB3, NEFL, NEK2, NES, NFIB, NHP2, NID1, NIP7, NIPSNAP1, NISCH, NIT2, NKAIN1, NME1, NME5, NMU, NOC2L, NOL11, NOP16, NPM1, NPR2, NPTX2, NPY1R, NR2F2, NR3C1, NR3C2, NR4A1, NRN1, NRP1, NT5E, NUDT21, NUP155, NUP37, NUP43, NUP98, NUSAP1, NXF1, NXN, OGN, OIP5, OLA1, OLFML1, OLFML2B, OLFML3, OPTN

Column: 1755-8794-6-S2-S2-S1.pdf-13-ORC2
Genes (51): ORC6, ORMDL2, OSR2, OVOL2, OXSM, P2RY13, PACS2, PAFAH1B3, PAICS, PALMD, PARP1, PARPBP, PARVA, PBK, PCMT1, PCNA, PCOLCE, PCSK5, PDE2A, PDGFD, PDGFRA, PDGFRB, PDGFRL, PDHB, PDIA4, PDK3, PDPN, PDS5A, PDZRN3, PECAM1, PELI2, PER1, PER3, PEX13, PFDN2, PFDN4, PFKFB3, PGR, PHLDA2, PID1, PIEZO2, PIGP, PIK3IP1, PKD2, PLA2G12A, PLAGL1, PLCL2, PLEKHF1, PLSCR4, PLTP, PLVAP

Column: 1755-8794-6-S2-S2-S1.pdf-14-PLXDC1
Genes (50): CAVIN1, CAVIN3, PLPP1, PLPP3, PMAIP1, PNO1, PNRC1, POGLUT1, POLD2, POLE2, POLR1C, POLR2H, POLR2K, PPAT, PPFIBP2, PPM1F, PPP1R15A, PPP1R16B, PPP4C, PRC1, PRELP, PRKAG1, PRKCH, PRKD1, PRKD3, PROS1, PRPF40A, PSENEN, PSMC3IP, PSMG1, PTGDS, PTGER4, PTGFR, PTGS2, PTN, PTPRD, PTPRM, PTRH2, PTTG1, PURA, PUS7, PXDC1, PXMP2, QDPR, QKI, RAB11FIP2, RAB38, RABGGTB, RACGAP1, RAD51

Column: 1755-8794-6-S2-S2-S1.pdf-15-RAD51AP1
Genes (51): RAD51C, RAPGEF2, RARRES1, RARRES2, RASIP1, RASL12, RASSF2, RBBP7, RBBP8, RBFOX2, RBKS, RBM5, RBMS1, RBPJ, RCAN2, RCBTB2, RCN3, RECK, RELN, RET, RFTN1, RGCC, RGL1, RGS2, RHBDL1, RLN2, RMND1, RMND5A, RNASEH2A, RNF130, RNF144A, ROBO1, ROR1, RPA3, RPN1, RPP40, RPS6KA2, RRM1, RRM2, RRS1, RUNX1T1, RUVBL1, S100A10, S100A14, S100A4, S1PR1, SAC3D1, SASH1, SAV1, SCARA3, SEC14L2

Column: 1755-8794-6-S2-S2-S1.pdf-16-SEC23B
Genes (51): NHERF1, SELP, SEMA5A, SEPTIN11, SERP1, SERPINA3, SERPINF1, SERPING1, SFPQ, SFRP1, SFRP4, SGK1, SH3BP5, SHCBP1, SHOX2, SHROOM2, SIAH2, SIRPA, SKAP2, SLC15A3, SLC16A6, SLC19A2, SLC25A15, SLC25A17, SLC25A24, SLC27A2, SLC2A1, SLC39A6, SLC43A3, SLC4A7, SLC7A1, SLIT2, SLIT3, SMARCC1, SMC2, SNAI2, SNCAIP, SNRK, SNRPD1, SNRPD3, SNTB2, SNX24, SOBP, SOCS2, SOCS5, SPA17, SPAG5, SPARC, SPARCL1, SPATS2L, SPINK4

Column: 1755-8794-6-S2-S2-S1.pdf-17-SPINT2
Genes (51): DENND2B, SPON1, SPON2, SPRY1, SPRY2, SRP19, SRPK1, SRPK2, SRPX, SRSF1, SRSF4, SSH1, SSPN, SSR3, ST6GAL1, STAB1, STAMBP, STAT5A, STAT5B, STC1, STC2, STMN1, STOML2, STON1, STRAP, STXBP1, SUB1, SUZ12, SVIL, SYDE1, SYNDIG1, SYNE1, SYNPO, TACC1, TACC3, TAGLN, TARBP2, TBC1D13, TBC1D2B, TBC1D5, TBCE, TCF4, TCF7L1, TCF7L2, TFEB, TFF1, TFF3, TFRC, TGFB1I1, TGFB3, TNS2

Column: 1755-8794-6-S2-S2-S1.pdf-18-TGFBR2
Genes (51): EIPR1, EMC6, NDC1, THBD, THBS3, THSD7A, TIMELESS, TIMM17A, TIMM17B, TIMM23, TIMM8A, TIPIN, TK1, TMC5, TMEM140, TMEM14A, TMEM177, TMEM43, TMEM97, TMPO, TNFSF11, TNFSF12, TNNT1, TNS1, TOMM6, TOMM70, TOP2A, TPBG, TPRKB, TPST1, TRAM2, TRAPPC3, TRIM2, TRIM68, TRIOBP, TRIP10, TRIP13, TRPC1, TRPS1, TSC22D1, TSFM, TSPAN13, TSPAN7, TSPYL2, TSR1, TTC23, TTC28, TTC39A, TTK, TTLL12, TYW2

Column: 1755-8794-6-S2-S2-S1.pdf-19-TUBG1
Genes (51): CCN5, NTAQ1, TWIST1, TXN, TXNIP, TYMS, UBE2C, UBE2D3, UBE2V2, UBFD1, UCK2, UGGT1, UMPS, UNG, UQCRQ, URB2, USP14, USP39, USP7, UTP14A, UVRAG, VAT1, VDAC3, VEGFC, VIM, VRK1, VRK2, VSTM4, VWF, WDHD1, WDR12, WDR3, WIPF1, WWTR1, YARS2, YME1L1, ZBTB16, ZBTB20, ZCCHC14, ZCCHC24, ZEB1, ZEB2, ZFHX4, ZFP36, ZFP36L1, ZFP36L2, ZFPM2, ZMAT3, ZNF106, ZNF224, ZNF280D

Column: 1755-8794-6-S2-S2-S1.pdf-20-ZNF331
Genes (6): ZNF423, ZNF552, ZNF587, ZNF587B, ZWINT, ZYX
